Paper: PMC7050108 (part 2 of 2)
Source: Rummagene, which extracts columns of genes from supplementary tables. Genes are given as human symbols even where the study used another organism, and not in the table's order.

Column: 157378_0_supp_434656_q1jjwj.xlsx-M12_SN-Gene_names
Caption: Supplementary Table S6
Genes (997): A2M, AARS1, ABCF1, ABHD14B, ACADVL, ACBD3, ACLY, ACO1, ACO2, ACOT7, ACP1, ACSL3, ACTB, ACTC1, ACTG1, ACTN1, ACTN2, ACTN4, ACTR1B, ACTR2, ACTR3, ADAM10, ADAM9, ADH5, ADM, ADRM1, ADSS2, AEBP1, AGRN, AHCY, AHNAK, AIMP1, AIP, AK1, AK2, AKAP12, AKR1A1, AKR1B1, ALDH18A1, ALDH7A1, ALDH9A1, ALDOA, ALDOC, ALYREF, ANKFY1, ANP32A, ANP32B, ANP32E, ANXA1, ANXA2, ANXA3, ANXA4, ANXA5, ANXA6, ANXA7, AP2B1, APEH, APLP2, APOB, APOD, APOE, APP, APRT, ARCN1, ARF3, ARF4, ARG1, ARHGAP1, ARHGDIA, ARPC1B, ARPC2, ARPC3, ARPC4, ARPC5, ASAH1, ASNS, ATIC, ATOX1, ATP1A1, ATP1A4, ATP1B3, ATP4A, ATP5F1A, ATP5F1B, ATP6AP1, ATP6AP2, ATP6V1A, ATP6V1B2, ATP6V1C1, ATP6V1E1, ATP6V1G1, ATRN, AZGP1, B4GAT1, BANF1, BCAN, BCAP31, BGN, BLMH, BLVRA, BLVRB, BOLA2, BRIX1, BSG, BZW2, C1QBP, C1R, C1S, C3, C4A, CACYBP, CAD, CALD1, CALML3, CALML5, CALR, CALU, CAND1, CANX, CAP1, CAPG, CAPN1, CAPNS1, CAPRIN1, CAPZA1, CAPZA2, CAPZB, CARS1, CASP14, CAST, CBFB, CBR1, CBX3, CCN2, CCT2, CCT3, CCT4, CCT5, CCT6A, CCT7, CCT8, CD109, CD276, CD44, CD59, CD81, CD9, CDC37, CDC42, CDH2, CDH6, CDK2, CDK5, CDV3, CEACAM1, CEMIP, CEMIP2, CFL1, CFL2, CHGB, CHORDC1, CKB, CLEC11A, CLIC1, CLIC4, CLSTN1, CLTC, CLUH, CMPK1, CNDP2, CNP, COL12A1, COL15A1, COL18A1, COL1A2, COL22A1, COL2A1, COL4A2, COL6A1, COL6A3, COLGALT1, COPA, COPB1, COPG1, COPS3, COPS4, CORO1B, CORO1C, COTL1, CPA4, CPNE1, CPPED1, CPQ, CPVL, CRKL, CRTAP, CS, CSE1L, CSPG4, CSRP1, CST1, CST3, CSTA, CSTB, CTHRC1, CTNNB1, CTNND1, CTSA, CTSB, CTSC, CTSD, CTSH, CTSL, CTSS, CTSZ, CTTN, CUTA, CXCL1, CXCL2, CYCS, CYGB, CYRIB, DAG1, DARS1, DBI, DCD, DDB1, DDOST, DDT, DDX17, DDX39B, DDX3X, DDX5, DHX15, DHX9, DKK3, DLD, DLST, DNAJA1, DNAJB1, DNAJB11, DNM1L, DPP3, DPP7, DPYSL2, DRG1, DSC1, DSG1, DSP, DSTN, DYNC1H1, DYNC1LI2, DYNLL1, DYNLRB1, ECM1, EEF1B2, EEF1D, EEF1E1, EEF1G, EEF2, EFEMP1, EFHD2, EFNA1, EFTUD2, EIF1, EIF2S1, EIF2S2, EIF2S3, EIF3A, EIF3B, EIF3C, EIF3E, EIF3F, EIF3H, EIF3I, EIF3J, EIF3K, EIF3L, EIF3M, EIF4A1, EIF4A3, EIF4B, EIF4G1, EIF4H, EIF5, EIF5A, EIF5B, EIF6, ELAVL1, ELOC, EML2, ENO1, ENO2, ENOPH1, ENPP2, EPB41L2, EPDR1, EPPK1, ERP29, ERP44, ESD, ETFB, EZR, F10, FABP5, FABP7, FAH, FAM3C, FARSA, FARSB, FASN, FBL, FEN1, FH, FKBP10, FKBP1A, FKBP4, FLII, FLNA, FLNB, FLT1, FN1, FSCN1, FSTL1, FTH1, FUCA2, FUS, FXR1, G3BP1, G3BP2, G6PD, GALE, GALNT2, GANAB, GAPDH, GART, GBA1, GDF15, GDI1, GDI2, GFPT1, GFUS, GGCT, GGH, GIPC1, GLO1, GLOD4, GLRX, GLRX3, GLUD1, GLUL, GM2A, GMFB, GMPR2, GMPS, GNAI2, GNAS, GNB1, GNB2, GNG12, GNPDA1, GNS, GOLM1, GOT1, GOT2, GPC1, GPI, GPNMB, GRB2, GRN, GSDMA, GSN, GSPT1, GSR, GSS, GSTK1, GSTO1, GSTP1, GYG1, H1-4, H1-5, H2AC14, H2AZ2, H2BC13, H4C1, HADHA, HADHB, HAL, HAPLN3, HARS1, HBA1, HDGF, HEXA, HEXB, HINT1, HK1, HMCN1, HMGA1, HMGB1, HMGB4, HNRNPA1, HNRNPA2B1, HNRNPA3, HNRNPAB, HNRNPC, HNRNPD, HNRNPDL, HNRNPF, HNRNPH1, HNRNPH2, HNRNPK, HNRNPL, HNRNPM, HNRNPU, HPCAL1, HPRT1, HSD17B10, HSD17B4, HSP90AA1, HSP90AB1, HSP90B1, HSPA13, HSPA1B, HSPA1L, HSPA2, HSPA4, HSPA5, HSPA8, HSPA9, HSPB1, HSPD1, HSPE1, HSPG2, HSPH1, HTRA1, HYOU1, ICAM1, IDE, IDH1, IGF2R, IGFBP2, IGFBP3, IGFBP4, IGFBP7, IGSF8, IL1RAP, IL6, ILF2, ILF3, IMPA1, IMPDH2, INHBA, IPO5, IPO7, IQGAP1, ITGA3, ITGA6, ITGAV, ITGB1, ITIH5, ITM2B, JAG1, JUP, KARS1, KCNH8, KHSRP, KIF23, KIF5B, KPNA2, KPNB1, KPRP, KRT6B, L1CAM, LACRT, LAMA1, LAMA4, LAMB1, LAMC1, LAMP1, LAMP2, LAP3, LARS1, LASP1, LCN2, LCP1, LDHA, LDHB, LDLR, LEPR, LGALS1, LGALS3, LGALS3BP, LGALS7, LGMN, LIMA1, LMAN2, LMNA, LOX, LOXL2, LRPPRC, LSM3, LTBP3, LTF, LUC7L2, LUM, MAN2B1, MANF, MAP4, MAP4K4, MAPK1, MAPRE1, MAT2A, MAT2B, MATN2, MCAM, MDH1, MDH2, ME1, MELTF, MESD, MET, MFGE8, MIA, MIF, MMP14, MMP2, MMP8, MSN, MTAP, MTHFD1, MTPN, MUC5B, MVP, MYDGF, MYH1, MYH10, MYH14, MYH9, MYL12A, MYL6, NACA, NAMPT, NAP1L1, NAP1L4, NAPA, NARS1, NASP, NCAM1, NEO1, NES, NEU1, NID1, NIT2, NME2, NOLC1, NONO, NPC2, NPEPPS, NPLOC4, NPM1, NPTX2, NQO1, NQO2, NRCAM, NRP2, NSFL1C, NUCB1, NUCB2, NUCLEOLIN, NUDC, NUDT21, NUDT5, NUTF2, OLA1, ORM1, OTUB1, OXSR1, P4HB, PA2G4, PABPC1, PABPC4, PACSIN2, PAFAH1B1, PAFAH1B2, PAFAH1B3, PAICS, PAM, PARK7, PARP1, PCBP1, PCBP2, PCDH7, PCMT1, PCNA, PCNP, PCOLCE2, PDAP1, PDCD6, PDCD6IP, PDIA3, PDIA4, PDIA6, PEA15, PEBP1, PEPD, PFDN2, PFDN5, PFDN6, PFKP, PFN1, PFN2, PGAM1, PGD, PGK1, PGLS, PGM1, PGM2, PGM3, PHB1, PHB2, PHGDH, PI15, PIP, PIR, PITPNB, PKM, PLAT, PLBD2, PLD3, PLEC, PLOD1, PLOD2, PLOD3, PLP1, PLS3, PLTP, PMEL, PNP, POF1B, POFUT1, PPA1, PPIA, PPIB, PPIH, PPM1G, PPME1, PPP1CA, PPP1CB, PPP1CC, PPP1R7, PPP2CA, PPP2R1A, PPT1, PRDX1, PRDX2, PRDX3, PRDX4, PRDX5, PRDX6, PREP, PRKAR1A, PRKCSH, PRKDC, PRMT1, PRMT5, PRNP, PROCR, PROS1, PRPF19, PRPS2, PSAP, PSAT1, PSMA1, PSMA2, PSMA3, PSMA4, PSMA5, PSMA6, PSMA7, PSMB1, PSMB2, PSMB3, PSMB5, PSMB6, PSMB7, PSMC1, PSMC2, PSMC3, PSMC4, PSMC5, PSMD1, PSMD11, PSMD12, PSMD13, PSMD14, PSMD2, PSMD3, PSMD8, PSME1, PSME2, PSME3, PSPH, PTBP1, PTGES3, PTPRS, PVR, PXDN, PYCARD, PYGB, PYGL, QDPR, QPCT, QSOX1, RAB10, RAB11A, RAB13, RAB5C, RAB7A, RAC1, RACGAP1, RACK1, RAD23B, RAN, RANBP1, RANGAP1, RAP1B, RARS1, RBBP4, RBBP7, RBM8A, RBMX, RCC1, RCC2, RCN1, RCN2, RCN3, RDX, RECQL, RHOA, RHOC, RNH1, RNPEP, ROBO1, ROCK2, RPL10, RPL10A, RPL11, RPL12, RPL13, RPL13A, RPL14, RPL15, RPL17, RPL18, RPL18A, RPL21, RPL22, RPL23, RPL23A, RPL24, RPL26L1, RPL27, RPL27A, RPL3, RPL30, RPL32, RPL34, RPL35A, RPL36, RPL38, RPL4, RPL5, RPL6, RPL7, RPL7A, RPL8, RPL9, RPLP0, RPLP2, RPN1, RPS10, RPS11, RPS12, RPS13, RPS14, RPS15, RPS15A, RPS16, RPS18, RPS19, RPS2, RPS20, RPS21, RPS24, RPS25, RPS27A, RPS28, RPS3, RPS3A, RPS4X, RPS5, RPS7, RPS8, RPS9, RPSA, RTCB, RTN4, RUVBL1, RUVBL2, S100A11, S100A13, S100A4, S100A7, S100A8, S100A9, S100B, SBDS, SBSN, SCGB1D2, SCIN, SCRN1, SDC4, SDCBP, SDF4, SEC22B, SEMA5A, SEMA7A, SERBP1, SERPINA3, SERPINA5, SERPINB1, SERPINB12, SERPINB3, SERPINB4, SERPINB5, SERPINB6, SERPINB7, SERPINE1, SERPINE2, SERPINH1, SET, SF3B3, SFN, SFPQ, SH3BGRL, SH3BGRL3, SHMT2, SIRPA, SKP1, SLC1A4, SLC1A5, SLC25A3, SLC25A5, SLC25A6, SLC2A1, SLC3A2, SLC7A5, SMS, SNAP23, SNCA, SND1, SNRNP200, SNRPB, SNRPD1, SNRPD3, SNX12, SNX3, SOD1, SOD2, SORT1, SPAG9, SPARC, SPOCK1, SPP1, SPRR2B, SPRR2E, SPTAN1, SPTBN1, SRI, SRM, SRPX, SRSF1, SRSF2, SRSF3, SRSF6, SRSF7, SSB, ST13, STIP1, STK24, STMN1, STOM, STRAP, STXBP1, SUB1, SYNCRIP, TAGLN2, TALDO1, TARS1, TBC1D15, TBCA, TCP1, TES, TF, TFPI2, TFRC, TGFBI, TGM2, TGM3, THBS1, THBS2, TIMP1, TIMP2, TIMP3, TINAGL1, TKT, TLN1, TMED10, TNC, TOP2B, TPD52, TPI1, TPM3, TPM4, TPP1, TPT1, TRA2B, TRIM28, TSN, TTLL12, TTN, TUBA1C, TUBA4A, TUBB, TUBB2A, TUBB3, TUBB4B, TUBB6, TUBB8, TUFM, TWF2, TXN, TXNDC12, TXNDC17, TXNDC5, TXNDC9, TXNL1, TXNRD1, TYMP, U2AF2, UACA, UBA1, UBA2, UBA3, UBE2K, UBE2L3, UBE2M, UBE2N, UBE2NL, UBE2V1, UBE2V2, UCHL1, UGDH, UGGT1, UGP2, UPP1, UROD, USO1, USP14, USP5, VARS1, VASP, VAT1, VBP1, VCL, VCP, VDAC1, VDAC2, VGF, VIM, VNN2, VPS35, VTA1, WARS1, WDR1, XIRP2, XRCC5, XRCC6, YARS1, YBX1, YWHAB, YWHAE, YWHAG, YWHAH, YWHAQ, YWHAZ, ZYX

Column: 157378_0_supp_434658_q1jjwj.xlsx-YDFR_SN-Gene_names
Caption: Supplementary Table S8
Genes (1001): A2M, AARS1, ABHD14B, ACADVL, ACLY, ACO1, ACO2, ACOT13, ACOT7, ACP1, ACP5, ACSL3, ACTB, ACTC1, ACTG1, ACTN1, ACTN2, ACTN4, ACTR2, ACTR3, ADAM10, ADAM9, ADGRG1, ADH5, ADK, ADM, ADSL, AGRN, AHCY, AHNAK, AIFM1, AIMP1, AIMP2, AK2, AKR1A1, AKR1B1, ALDH18A1, ALDH1A1, ALDH3A1, ALDH9A1, ALDOA, ALDOC, ALYREF, ANP32A, ANP32B, ANP32E, ANXA1, ANXA2, ANXA4, ANXA5, ANXA6, ANXA7, APEH, APEX1, APMAP, APOB, APOD, APOE, APP, APRT, ARCN1, ARF3, ARF4, ARG1, ARHGAP1, ARHGDIA, ARPC1B, ARPC2, ARPC3, ARPC4, ARPC5, ASAH1, ASNS, ATIC, ATOX1, ATP1A1, ATP1A4, ATP1B3, ATP4A, ATP5F1A, ATP5F1B, ATP5F1C, ATP6AP1, ATP6AP2, ATP6V1A, ATP6V1B2, ATP6V1C1, ATP6V1E1, ATRN, AZGP1, B4GAT1, BANF1, BCAN, BCAP31, BCHE, BLMH, BLVRA, BLVRB, BOLA2, BPNT1, BRIX1, BSG, BZW1, BZW2, C1QBP, C1R, C1S, C3, C4A, C7, CACYBP, CAD, CALD1, CALML3, CALML5, CALR, CALU, CAND1, CANX, CAP1, CAPG, CAPNS1, CAPRIN1, CAPZA1, CAPZA2, CAPZB, CASP14, CAST, CAT, CBFB, CBR1, CBR3, CBX3, CCN2, CCT2, CCT3, CCT4, CCT5, CCT6A, CCT7, CCT8, CD109, CD276, CD44, CD59, CD74, CD81, CD9, CDC37, CDC42, CDH2, CDH6, CDK1, CDK2, CDSN, CDV3, CEACAM1, CEMIP, CEMIP2, CFL1, CHGB, CHORDC1, CKAP4, CKB, CLEC11A, CLIC1, CLIC4, CLSTN1, CLTC, CLUH, CMPK1, CNDP2, CNP, CNPY2, COL12A1, COL15A1, COL18A1, COL19A1, COL1A2, COL22A1, COL2A1, COL4A2, COL5A3, COL6A1, COLGALT1, COPA, COPB1, COPB2, COPG1, COPS4, CORO1B, CORO1C, COTL1, COX4I1, CPA4, CPOX, CPQ, CPVL, CRKL, CRTAP, CS, CSE1L, CSPG4, CSRP1, CST1, CST2, CST3, CSTA, CSTB, CTNNA1, CTNNB1, CTNND1, CTSA, CTSB, CTSC, CTSD, CTSH, CTSK, CTSL, CTSZ, CTTN, CUTA, CXCL1, CYCS, CYGB, CYRIB, DAG1, DARS1, DBI, DBNL, DCD, DDB1, DDOST, DDT, DDX1, DDX17, DDX39B, DDX3X, DDX5, DHX15, DHX9, DLD, DLST, DNAJA1, DNAJB1, DNAJB11, DNM1L, DPP3, DPP7, DPYSL2, DRG1, DSC1, DSG1, DSP, DSTN, DUT, DYNC1H1, DYNLL1, DYNLRB1, ECM1, EEF1B2, EEF1D, EEF1E1, EEF1G, EEF2, EFEMP1, EFHD2, EFTUD2, EIF1, EIF2A, EIF2S1, EIF2S2, EIF2S3, EIF3A, EIF3B, EIF3C, EIF3E, EIF3F, EIF3I, EIF3J, EIF3K, EIF3L, EIF4A1, EIF4A3, EIF4B, EIF4G1, EIF4H, EIF5, EIF5A, EIF5B, EIF6, ELAVL1, ELOB, ELOC, ENO1, ENO2, ENOPH1, ENPP2, EPDR1, EPPK1, ERP29, ERP44, ESD, ETFA, ETFB, EZR, FABP5, FABP7, FAH, FAM20C, FAM3C, FARSA, FARSB, FASN, FEN1, FH, FKBP10, FKBP1A, FKBP4, FLII, FLNA, FLNB, FLRT3, FN1, FSCN1, FSTL1, FTH1, FUBP1, FUS, FXR1, G3BP1, G3BP2, G6PD, GALE, GALNT2, GANAB, GAPDH, GART, GBA1, GBE1, GDF15, GDI1, GDI2, GFPT1, GFUS, GGCT, GGH, GIPC1, GLG1, GLO1, GLOD4, GLRX, GLRX3, GLUD1, GM2A, GMPS, GNAI2, GNAS, GNB1, GNB2, GNG12, GNPDA1, GNS, GOLM1, GOT1, GOT2, GPC1, GPI, GPNMB, GRN, GSDMA, GSN, GSPT1, GSR, GSS, GSTK1, GSTO1, GSTP1, GYG1, H1-4, H1-5, H2AC14, H2AZ2, H2BC13, H2BC26, H4C1, HADHA, HADHB, HAL, HAPLN3, HARS1, HDGF, HEXA, HEXB, HINT1, HK1, HMCN1, HMGA1, HMGB1, HMGB4, HNRNPA1, HNRNPA2B1, HNRNPA3, HNRNPAB, HNRNPC, HNRNPD, HNRNPDL, HNRNPF, HNRNPH1, HNRNPH2, HNRNPK, HNRNPL, HNRNPM, HNRNPR, HNRNPU, HPCAL1, HPRT1, HSD17B10, HSD17B4, HSP90AA1, HSP90AB1, HSP90B1, HSPA13, HSPA1B, HSPA2, HSPA4, HSPA5, HSPA8, HSPA9, HSPB1, HSPD1, HSPE1, HSPG2, HSPH1, HTRA1, HYOU1, ICAM1, IDE, IDH1, IFI16, IGF2R, IGFBP2, IGFBP3, IGFBP4, IGFBP7, IGSF8, IL1RAP, IL6, ILF2, ILF3, IMPA1, IMPDH2, IPO5, IPO7, IQGAP1, ITGA6, ITGAV, ITGB1, ITIH5, ITM2B, JAG1, JCHAIN, JUP, KARS1, KCNH8, KHSRP, KIF23, KIF5B, KPNA2, KPNB1, KPRP, KRT6B, L1CAM, LAMA1, LAMA4, LAMB1, LAMB2, LAMC1, LAMP1, LAMP2, LAP3, LCP1, LDHA, LDHB, LDLR, LEPR, LGALS1, LGALS3, LGALS3BP, LGALS7, LGMN, LIF, LIMA1, LMAN2, LMNA, LOX, LOXL2, LRPAP1, LRPPRC, LRRC47, LRRC59, LSM3, LTF, LUM, MAN2B1, MANF, MAP4, MAPK1, MAPRE1, MAT2A, MAT2B, MATN2, MCAM, MDH1, MDH2, ME1, MELTF, MESD, MFGE8, MGP, MIA, MIF, MINPP1, MMP1, MMP14, MMP8, MSN, MTAP, MTHFD1, MTPN, MVP, MYDGF, MYH10, MYH14, MYH9, MYL12A, MYL6, NACA, NAMPT, NAP1L1, NAP1L4, NAPA, NARS1, NASP, NCAM1, NDRG1, NENF, NEO1, NES, NEU1, NIBAN2, NID1, NIT2, NME2, NONO, NPC2, NPEPPS, NPLOC4, NPM1, NQO1, NQO2, NRCAM, NRP1, NRP2, NSFL1C, NUCB1, NUCB2, NUCLEOLIN, NUDC, NUDT21, NUDT5, NUTF2, OLA1, OLFML3, ORM1, OTUB1, OXSR1, P3H1, P4HA1, P4HA2, P4HB, PA2G4, PABPC1, PACSIN2, PAFAH1B1, PAFAH1B2, PAFAH1B3, PAICS, PAM, PARK7, PARP1, PBDC1, PCBP1, PCBP2, PCDH1, PCDH7, PCMT1, PCNA, PCNP, PCOLCE2, PDAP1, PDCD6, PDCD6IP, PDIA3, PDIA4, PDIA6, PEA15, PEBP1, PEPD, PFAS, PFDN2, PFDN5, PFDN6, PFKP, PFN1, PFN2, PGAM1, PGD, PGK1, PGLS, PGM1, PGM2, PGM3, PHB1, PHB2, PHGDH, PI15, PIP, PIR, PITPNB, PKM, PKP1, PLAT, PLAUR, PLBD2, PLEC, PLIN3, PLOD1, PLOD2, PLOD3, PLP1, PLS3, PMEL, PNP, POFUT1, PPA1, PPIA, PPIB, PPID, PPIH, PPM1G, PPME1, PPP1CA, PPP1CB, PPP1R7, PPP2CA, PPP2R1A, PPT1, PRDX1, PRDX2, PRDX3, PRDX4, PRDX5, PRDX6, PREP, PRKAR1A, PRKCSH, PRKDC, PRMT1, PRMT5, PRNP, PROCR, PROS1, PRPS2, PRSS23, PSAP, PSAT1, PSMA1, PSMA2, PSMA3, PSMA4, PSMA5, PSMA6, PSMA7, PSMB1, PSMB2, PSMB3, PSMB5, PSMB6, PSMB7, PSMC1, PSMC2, PSMC3, PSMC4, PSMC5, PSMC6, PSMD1, PSMD11, PSMD12, PSMD14, PSMD2, PSMD4, PSMD8, PSME1, PSME2, PSME3, PTBP1, PTGES3, PTPRS, PTX3, PVR, PXDN, PXN, PYCARD, PYGB, PYGL, QDPR, QPCT, QSOX1, RAB11A, RAB13, RAB5C, RAB7A, RAC1, RACGAP1, RACK1, RAD23B, RAN, RANBP1, RANGAP1, RAP1A, RAP1B, RARS1, RBBP4, RBBP7, RBM8A, RBMX, RCC1, RCC2, RCN1, RCN2, RCN3, RECQL, RHOC, RNASE1, RNH1, RNPEP, ROBO1, ROCK2, RPL10, RPL10A, RPL11, RPL12, RPL13, RPL13A, RPL14, RPL15, RPL17, RPL18, RPL18A, RPL21, RPL22, RPL23, RPL23A, RPL24, RPL26L1, RPL27, RPL27A, RPL3, RPL30, RPL32, RPL34, RPL35A, RPL36, RPL38, RPL4, RPL5, RPL6, RPL7, RPL7A, RPL8, RPL9, RPLP0, RPLP2, RPN1, RPS10, RPS11, RPS12, RPS13, RPS14, RPS15, RPS15A, RPS16, RPS18, RPS19, RPS2, RPS20, RPS21, RPS24, RPS25, RPS27A, RPS28, RPS3, RPS3A, RPS4X, RPS5, RPS7, RPS8, RPS9, RPSA, RTCB, RTN4, RUVBL1, RUVBL2, S100A11, S100A13, S100A16, S100A4, S100A7, S100A8, S100A9, S100B, SBDS, SBSN, SCGB1D2, SCRN1, SDC4, SDCBP, SDF4, SEC23A, SEMA5A, SEMA7A, SERBP1, SERPINA3, SERPINB1, SERPINB12, SERPINB3, SERPINB4, SERPINB6, SERPINB7, SERPINE2, SERPINF1, SERPINH1, SET, SF3B3, SFN, SFPQ, SFRP1, SH3BGRL, SH3BGRL3, SHMT2, SIRPA, SKP1, SLC16A1, SLC1A4, SLC1A5, SLC25A3, SLC25A5, SLC25A6, SLC2A1, SLC3A2, SLC7A5, SMPD1, SMS, SNAP23, SND1, SNRNP200, SNRPB, SNRPD1, SNRPD3, SNRPG, SOD1, SOD2, SORD, SORT1, SPAG9, SPARC, SPOCK1, SPP1, SPRR2B, SPTAN1, SPTBN1, SRI, SRM, SRPX, SRSF1, SRSF2, SRSF3, SRSF6, SRSF7, SSB, ST13, STIP1, STK24, STMN1, STOM, STRAP, STXBP1, SUB1, SUMF2, SUPT16H, SYNCRIP, TAGLN2, TALDO1, TARS1, TBC1D15, TBCA, TCP1, TES, TF, TFRC, TGFBI, TGM3, THBS1, THBS2, TIMP1, TIMP2, TIMP3, TKT, TLN1, TMED10, TNC, TNFAIP6, TOP2B, TPD52, TPD52L2, TPI1, TPM3, TPM4, TPP1, TPT1, TRA2B, TRIM28, TSN, TTLL12, TUBA1C, TUBA4A, TUBB, TUBB2A, TUBB3, TUBB4B, TUBB6, TUBB8, TUFM, TWF2, TXN, TXNDC12, TXNDC17, TXNDC5, TXNDC9, TXNL1, TXNRD1, TYMP, U2AF2, UACA, UBA1, UBA2, UBA3, UBE2L3, UBE2M, UBE2N, UBE2NL, UBE2V1, UBE2V2, UFD1, UGDH, UGGT1, UGP2, UPP1, UROD, USO1, USP14, USP5, UXS1, VASP, VAT1, VBP1, VCL, VCP, VDAC1, VDAC2, VGF, VIM, VNN2, VPS35, VTA1, WARS1, WDR1, XIRP2, XRCC5, XRCC6, YARS1, YBX1, YWHAB, YWHAE, YWHAG, YWHAH, YWHAQ, YWHAZ, ZG16B, ZYX
